Gene lists read by software from the paper's tables and supplementary files (Rummagene). Names were converted to human gene symbols, whatever the organism studied; row order is not kept.

Genes (5): CA9 EDA EGFR FAP VAMP8
Column: fonc-15-1716612.nxml-Table_3-Target

Paper: PMC12817307
